Paper: PMC8684132
Source: Rummagene, which extracts columns of genes from supplementary tables. Genes are given as human symbols even where the study used another organism, and not in the table's order.

Column: 12903_2021_2007_MOESM1_ESM.docx-1-
Caption: was obtained due to the decreased confluency of cells. The reading after spectrophotometry was 49.**1**  Additional file 1. Table 1. CT values of housekeeping genes. Table 2. The values of average CT for apoptotic genes. Table 3. Normalization of data with 18s housekeeping gene. Table 4. Normalization of data with ACTB and GAPDH housekeeping gene
Genes (47): APAF1 BAD BAK1 BAX BBC3 BCAP31 BCL10 BCL2 BCL2A1 BCL2L1 BCL2L10 BCL2L11 BCL2L13 BCL2L14 BCL2L2 BCL3 CARD9 CASP1 CASP10 CASP14 CASP2 CASP3 CASP4 CASP5 CASP6 CASP7 CASP8 CASP8AP2 CASP9 CFLAR CHUK CRADD DAPK1 DEDD DEDD2 FAS HIP1 HTRA2 IFT57 IKBKB IKBKG LTA MCL1 NFKB1 NFKBIA NFKBIE PEA15

Column: 12903_2021_2007_MOESM1_ESM.docx-1-1
Genes (45): BID BIK BIRC2 BIRC3 BIRC5 BIRC6 BIRC7 BNIP3 BNIP3L BOK CARD18 CARD6 DIABLO FADD FASLG HRK IKBKE LTB NAIP NFKB2 NFKBIB NFKBID NFKBIZ NLRP1 NOD1 NOD2 PIDD1 PMAIP1 PYCARD REL RELA RELB RIPK1 RIPK2 TBK1 TNF TNFRSF10A TNFRSF10B TNFRSF1A TNFRSF1B TNFRSF21 TNFRSF25 TNFSF10 TRADD XIAP

Column: 12903_2021_2007_MOESM1_ESM.docx-2-
Genes (45): APAF1 BAD BAK1 BAX BBC3 BCAP31 BCL10 BCL2 BCL2A1 BCL2L1 BCL2L10 BCL2L11 BCL2L13 BCL2L14 BCL2L2 BCL3 BID BIK BIRC2 BIRC3 BIRC5 BIRC6 BIRC7 BNIP3 BNIP3L BOK CARD6 CARD9 CASP1 CASP10 CASP14 CASP2 NAIP NOD1 NOD2 PEA15 PYCARD RELB RIPK1 TNF TNFRSF10B TNFRSF1B TNFRSF25 TRADD XIAP

Column: 12903_2021_2007_MOESM1_ESM.docx-2-2
Genes (46): CARD18 CASP3 CASP4 CASP5 CASP6 CASP7 CASP8 CASP8AP2 CASP9 CFLAR CHUK CRADD DAPK1 DEDD DEDD2 DIABLO FADD FAS FASLG HIP1 HRK HTRA2 IFT57 IKBKB IKBKE IKBKG LTA LTB MCL1 NFKB1 NFKB2 NFKBIA NFKBIB NFKBIE NFKBIZ NLRP1 PIDD1 PMAIP1 REL RELA RIPK2 TBK1 TNFRSF10A TNFRSF1A TNFRSF21 TNFSF10

Column: 12903_2021_2007_MOESM1_ESM.docx-3-
Genes (92): APAF1 BAD BAK1 BAX BBC3 BCAP31 BCL10 BCL2 BCL2A1 BCL2L1 BCL2L10 BCL2L11 BCL2L13 BCL2L14 BCL2L2 BCL3 BID BIK BIRC2 BIRC3 BIRC5 BIRC6 BIRC7 BNIP3 BNIP3L BOK CARD18 CARD6 CARD9 CASP1 CASP10 CASP14 CASP2 CASP3 CASP4 CASP5 CASP6 CASP7 CASP8 CASP8AP2 CASP9 CFLAR CHUK CRADD DAPK1 DEDD DEDD2 DIABLO FADD FAS FASLG HIP1 HRK HTRA2 IFT57 IKBKB IKBKE IKBKG LTA LTB MCL1 NAIP NFKB1 NFKB2 NFKBIA NFKBIB NFKBID NFKBIE NFKBIZ NLRP1 NOD1 NOD2 PEA15 PIDD1 PMAIP1 PYCARD REL RELA RELB RIPK1 RIPK2 TBK1 TNF TNFRSF10A TNFRSF10B TNFRSF1A TNFRSF1B TNFRSF21 TNFRSF25 TNFSF10 TRADD XIAP

Column: 12903_2021_Article_2007.nxml--Target_Name
Caption: at P3 were left in hyperglycemic media with 75 mM concentration of glucose for 7**2**  Average of 2 (-ΔΔCT) Values in Apoptotic Genes Depicted Fold ChangeBAXBBC3BCAP31DEDD2DEDDDIABLOESRRBL1FADDFASFASLGHIP1HRKHTRA2ICEBERGIKBKBIKBKEIKBKGLRDDLTALTBMCL1NALP1NFKB1NFKB2NFKBIANFKBIBNFKBIENFKBIZPEA15PMAIP1PYCARDRELARELBRELRIPK1RIPK2TA-NFKBHTBK1TNFTNFRSF10ATNFRSF10BTNFRSF1ATNFRSF1BTNFRSF21TNFRSF25TNFSF10
Genes (45): APAF1 BAD BAK1 BCL10 BCL2 BCL2A1 BCL2L1 BCL2L10 BCL2L11 BCL2L13 BCL2L14 BCL2L2 BCL3 BID BIK BIRC2 BIRC3 BIRC5 BIRC6 BIRC7 BNIP3 BNIP3L BOK CARD6 CARD9 CASP1 CASP10 CASP14 CASP2 CASP3 CASP4 CASP5 CASP6 CASP7 CASP8 CASP8AP2 CASP9 CFLAR CHUK CRADD DAPK1 NAIP NOD1 NOD2 XIAP

Column: 12903_2021_Article_2007.nxml--Target_Name_1
Genes (46): BAX BBC3 BCAP31 CARD18 DEDD DEDD2 DIABLO FADD FAS FASLG HIP1 HRK HTRA2 IFT57 IKBKB IKBKE IKBKG LTA LTB MCL1 NFKB1 NFKB2 NFKBIA NFKBIB NFKBID NFKBIE NFKBIZ NLRP1 PEA15 PIDD1 PMAIP1 PYCARD REL RELA RELB RIPK1 RIPK2 TBK1 TNF TNFRSF10A TNFRSF10B TNFRSF1A TNFRSF1B TNFRSF21 TNFRSF25 TNFSF10
